Paper: PMC6172276
Gene lists read by software from the paper's tables and supplementary files (Rummagene). Names were converted to human gene symbols, whatever the organism studied; row order is not kept.

Column: 41467_2018_6581_MOESM4_ESM.xlsx-SD1-Unnamed_5; 41467_2018_6581_MOESM5_ESM.xlsx-SD2-Unnamed_5
Caption: Sequencing of the **1**  Supplementary Data 1
Genes (11): BRCA1, TP53, CDH1, ATM, CHEK2, NBN, BRCA2, PALB2, STK11, PTEN, NF1
